Paper: PMC12881355
Source: Rummagene, which extracts columns of genes from supplementary tables. Genes are given as human symbols even where the study used another organism, and not in the table's order.

Column: 42003_2025_9467_MOESM1_ESM.pdf-1-Unnamed_1
Genes (10): SOX4 WNT1 WNT3A MAP1LC3B ATG7 BAX CD34 BECN1 BCL2 PCNA

Column: 42003_2025_9467_MOESM1_ESM.pdf-3-BAX
Genes (14): BCL2 SNRNP70 IRF6 GRHL2 SOX4 PBX1 NFIX ATG5 NFIA BECN1 SWI5 NF1 MAP1LC3B ATG7

Column: 42003_2025_9467_MOESM3_ESM.xlsx-S_Data2-Supplementary_Data_2_ScRNA_sequencing_analysis_of_yak_DEGs
Genes (605): DNAJC8 SH3RF1 AGAP1 HNRNPU MTCL2 DHRSX PSMB2 CRPPA APCDD1L ZNF407 PKP1 EDA CCNY CYTH1 SNX29 TUBB2A TMEM238 CEP57 USP9Y PPP4R2 NFIA CHLSN PAWR IQGAP2 PTBP3 RNASEH1 IGFBP7 MCTP2 SSB EFCAB7 CHRNA5 MCM3AP PHGDH LTBP4 TANC1 JAG2 CCDC171 FOXN3 RFXAP PSPC1 CARNMT1 SOX4 CCBE1 DUS1L PPP3CA HTATSF1 RORA DYNC2H1 RBL1 AKT2 TRIM9 RASAL2 MCUR1 COL4A1 CFDP1 PXDN ALAD B3GALT4 DGKH ROR1 BRD3 TBC1D15 PANK2 MACROH2A1 GRHL2 SOX5 EEF1AKMT2 RNF24 PNKP ZGLP1 FBXW7 ABHD6 MED13L NOBOX ELOA CDC5L ILKAP HHAT TNRC6C WHAMM RBM6 SFPQ DDX3X LRRK1 CYP27C1 SNRPB ALKBH4 KARS1 C2orf76 PTCH1 RRP36 TCF7L1 CHD2 CLK3 PSIP1 VPS28 UPF1 MYL12A ZNF280D YJEFN3 DHX30 FSAF1 PSPH ARHGAP5 FXYD3 PRICKLE2 PRKCE USP24 SLC39A6 NHS SLC39A11 CAMTA1 C11orf58 KRT14 OTUD3 LRMDA MCM7 RBMXL1 PRMT1 COP1 USP21 ARL15 ZNF618 TEN1 BTAF1 DST HERC1 CHD3 PTCH2 KYAT1 ATXN7L1 PARP1 NT5DC2 GRIP1 EXOC6B C3orf38 TAGLN CCDC82 CNNM4 ATRX ROBO1 SURF2 BCKDHA SLC25A1 WDR13 APMAP CCNI MDM2 KDM5B RIMKLB MYBBP1A CBR1 ADGRL3 GNL3 CCAR1 AP3B1 ANKRD28 NMNAT3 CLIC4 PTBP2 TTC19 SNX6 VPS13A PRKX PCYOX1 SMC6 SLC25A15 AFG1L CEP78 HADHA PTMA CMIP AKAP8L EIF3F KRTCAP3 ANO6 CNTRL NRIP3 ATAD2 ANK3 MAX NDUFA12 E2F3 RAN VAMP7 NSD1 SYNE2 CDT1 PBX3 PPCS CTNNAL1 LTBP1 KAT6B NOP16 DOCK4 PBDC1 MCM3 EMP2 MYO1E C12orf57 TKT IQGAP1 UHMK1 QARS1 MYO5A GLCCI1 FRAS1 FBXO15 PRKAR2A MATN3 DSCC1 KMT2C STAG1 RTRAF ADNP TLE5 KIF1B SUCLG1 GSTM3 PGGT1B ASPDH HELLS ADGRA3 EXOSC2 KRTDAP KPNB1 PRPF40A PRRC2C BRI3BP HDAC10 BACH2 ESD CTDSP1 GTF2F2 TNIK TIMP1 DMTF1 BACC1 STK10 TOP2B CACHD1 INO80D PHIP QKI RNF8 WDR83 TENM4 ECHDC3 PNN UBL4A HSPD1 KYAT3 NASP TGFB2 C1QTNF12 CEP135 SMC3 MESD NFIB DDX54 MLLT3 RLIG1 CAPNS1 ARID2 SH3RF2 ITPR2 MAML3 EZH2 ZDHHC14 TIMM23B C10orf143 SRPK2 AKAP9 FBXO42 FUS UST TK2 LMLN ABTB3 PADI1 CPEB1 ULK4 SMARCC1 NFAT5 RRH LIG3 ACVR2B EIF2S3B ARPC2 PGAP1 HS2ST1 CACNA2D3 FDFT1 COPE TFAP2B C1orf35 MARCHF6 G3BP1 PLA2G4A HLCS ECI2 FMO4 RAI14 FERMT1 PRIM1 HDAC4 IDH3B BRIX1 GPR161 DNMT1 CLASP1 NF1 KIAA1328 EIF3J GTPBP6 DKKL1 SWI5 COLEC11 WASHC4 SCLY SLC41A3 PIGT KIF3A SYNCRIP SERGEF TLE1 YAP1 NCBP2 RPA1 PAM ATAT1 PSME1 RBM25 GNE MAD1L1 DNAAF10 PRXL2B ZAR1L UTRN CKAP4 TPR MIOS RNF170 NFIX LHX2 PDIA3 BRCA2 DYNLT1 RAD50 YLPM1 KAZN SCARB1 RBM33 THOC7 SLTM BRWD1 TCF12 PPIB FAM185A DDX5 SF3B1 CSTPP1 PRDX2 RASSF9 WDFY2 HTT ZNF354C TUBB NSMCE1 SH3PXD2A AGO4 MCC PCDHGA4 APPL1 LTV1 GNMT LRCH3 TSPAN18 TP53I3 ZNF414 ETFB ZNF148 DZIP1 KBTBD3 CALM3 GNL1 YIPF6 DYNC2I2 AP2A1 TBC1D4 BCKDHB XBP1 BAZ1A PPFIBP1 EVA1C COPS6 ARHGAP29 GLS H1-0 MAML2 LRIG3 ACACA COL5A2 LRRCC1 ETNK1 DNTTIP1 NT5C3B SNRNP48 HDGFL3 ETAA1 ZFTRAF1 C5orf24 LCOR TMEM108 PDIA4 RETREG1 KCNMB4 TAF3 IRX2 FBXL20 TCF4 HOOK3 SRRT ATRNL1 TUBG2 LFNG TLK2 TFAP2E PDLIM7 AKIRIN1 DDX18 DIP2C DIAPH2 HSD11B1L RGS2 PTPN14 DSG2 TLK1 ITGA2B CHN2 ANXA2 NRP2 FAM20C LUC7L TFRC NCKAP5 EIF4G3 HGSNAT JARID2 C2CD3 ZNF236 U2SURP LDLRAD3 GOPC SHKBP1 FGFR2 MAN2B1 CDKL3 MACROD2 HNRNPH1 SCLT1 ARL13B ARL6IP1 ZNF143 ANKS4B DHRS1 GTF3C6 JOSD1 CINP LEPROTL1 DOCK1 TEX9 ZFR TRAPPC6A KDM1A RASGEF1B NUDC WDR24 MAGI1 H2AZ1 STAT1 AFF3 VRK2 PPA2 PLEKHA8 SRPK1 CEP290 NRG1 ST3GAL5 RFC1 IRF6 SMAD5 GATA3 POFUT3 CSF3R SERPINH1 RMP24 BCAS3 DPP4 SURF1 C8orf89 DGAT2L6 AMBRA1 FRMD4B BRD7 TOP1 SUN1 ARK2N TUBA1B ARHGAP10 ILRUN LONRF1 PTPN11 MRE11 TMEM131L ANKHD1 CENPM IDH3G MSI2 PARD3B KRT28 PPP5C TJP1 PHF14 GLI3 RALY HNRNPUL1 MAPK13 RHOT2 RIOK1 DENND1A SSNA1 FAM13A SRSF11 TFDP2 WDR47 CLHC1 ARHGEF11 NOA1 LRBA BCL11B BLTP1 BAX USP34 TMTC2 CAD NDUFB10 MAFB VPS41 QTMAN CSGALNACT1 NUMA1 SNRNP70 S100A9 RNPS1 LIG1 WWTR1 SRBD1 MPHOSPH8 NOP56 FDPS MAP4K4 DSC2 MMD CIRBP DNAJC10 RPN1 CBFA2T2 PAK2 PRPF40B CHIC2 PTOV1 TMEM256 COMMD1 CEP295 BPTF FUNDC2 TCERG1 SH3BP5 MRI1 C1orf50 NIP7 HDIP1 UBXN7 BAZ1B ESYT2 CCND2 ANKRD44 RABGAP1L CDC37 PECR C6orf62 CCT7 ZC3H13 TTLL5 PBX1 HMCES STYX SP1 DGCR8 ABLIM1 NAE1 WBP1 LEO1 INTS15

Column: 42003_2025_9467_MOESM3_ESM.xlsx-S_Data5-Supplementary_Data_5_Genes_enriched_in_peaks_in_Yak_ATAC
Genes (120): RFX2 FOSL2 NFYB RFX5 ZNF569 KLF3 MEIS1 NKX3-1 NR5A2 MBNL1 RFX3 HNRNPLL CEBPA SCRT2 VDR ZNF449 MYB SRSF2 SP2 EGLN2 IRF9 TFAM ATP6AP1 ZC3H10 MEIS2 ARF1 PBX1 DPRX KLF5 SNRNP70 SF1 NFIL3 SIX4 TFCP2 SMAD2 NFIX HAT1 HNRNPL TFEB MITF ZIC1 DHCR24 RFX1 MLX MYBL1 ADGRL1 NRF1 TCF3 SWI5 SRF CEBPE RARB KLF6 BATF FOSL1 BHLHA15 CUX1 CDX2 RXRG ATF3 CEBPB NKX2-5 SCRT1 NR5A1 SOX4 ZIC2 GNRH1 RXRB EBF1 OTX2 HLF ZNF416 IRF6 HIC1 ESRRG HAND1 IRF4 KLF7 ARF4 NFIA PKNOX1 RBFOX1 SMAD3 CEBPG PRDM4 TCF12 TFE3 NKRF IGF2BP2 ZNF384 NFIC KLF2 SOX2 OXT GRHL2 TEAD2 ZIC3 TOR1A IGF2BP3 MEF2A ZKSCAN1 SREBF2 JUN XCL1 ZNF711 JUNB GRHL1 BHLHE41 SP4 KLF1 RARG KLF12 RBFOX2 NF1 TCF4 IRF5 GCM1 ZBTB32 CYP4V2 RBPJ
